Paper: PMC6299086
Gene lists read by software from the paper's tables and supplementary files (Rummagene). Names were converted to human gene symbols, whatever the organism studied; row order is not kept.

Column: 41467_2018_7806_MOESM12_ESM.xlsx-Fig_6-Unnamed_13
Caption: 2b, d, 4c, 6b-d, f and 7a, b, f, g are provided as a **Source Data file**  Source Data
Genes (5): TNFRSF18, CTLA4, ICOS, SELL, CD4
